Gene lists read by software from the paper's tables and supplementary files (Rummagene). Names were converted to human gene symbols, whatever the organism studied; row order is not kept.

Genes (12): BBS9 C12orf57 C2 C3 C4A C5 C6 C7 C9 PLAC8 SUPT20H TBL1XR1
Column: fdy172_rebuttal_esahha_patient_satisfaction.docx-1-Comment_Number
Caption: Click here for additional data file

Paper: PMC6294037
